Source: Rummagene, which extracts columns of genes from supplementary tables. Genes are given as human symbols even where the study used another organism, and not in the table's order.

Genes (164): ACVR1B, AKT2, ALK, AURKA, AURKB, AURKC, AXL, BLK, BMX, BRSK1, BRSK2, CAMK1, CHEK1, CHEK2, CLK2, CLK3, CSF1R, CSK, DAPK1, DAPK2, DAPK3, DCLK2, DDR2, DMPK, DYRK2, EGFR, EIF2AK3, EPHA1, EPHA2, EPHA3, EPHA4, EPHA5, EPHA7, EPHA8, EPHB1, EPHB2, EPHB3, EPHB4, ERBB4, FER, FES, FGFR1, FGFR2, FGFR3, FGFR4, FGR, FLT1, FLT3, FLT4, FRK, FYN, GCK, GRK5, GRK6, GRK7, HASPIN, HCK, HIPK1, HIPK2, HIPK3, INSR, INSRR, IRAK1, IRAK4, ITK, JAK2, JAK3, KDR, LCK, LIMK1, LYN, MAP2K1, MAP2K6, MAP3K5, MAP3K9, MAPK1, MAPK10, MAPK11, MAPK12, MAPK13, MAPK14, MAPKAPK2, MAPKAPK3, MAPKAPK5, MARK1, MELK, MERTK, MET, MINK1, MKNK2, MST1, MST1R, MTOR, MUSK, NEK11, NEK2, NEK3, NEK6, NEK7, NLK, NTRK1, NTRK2, NUAK1, PAK2, PAK4, PAK5, PAK6, PASK, PDK1, PIP4K2A, PKD2, PKN2, PLK1, PLK2, PLK3, PRKAA1, PRKAA2, PRKCQ, PRKX, PTK2, PTK2B, PTK6, RAF1, RET, RIPK2, ROCK1, ROCK2, ROS1, RPS6KA1, RPS6KA2, RPS6KA3, RPS6KA4, RPS6KA5, RPS6KA6, SGK1, SGK2, SGK3, SRC, SRPK1, SRPK2, SRPK3, STK10, STK11, STK17A, STK24, STK3, STK33, SYK, TAOK2, TBK1, TEK, TGFBR1, TLK2, TNK2, TSSK1B, TSSK2, TXK, TYRO3, ULK2, ULK3, VRK2, WNK2, WNK3, ZAP70
Column: oncotarget-07-45959-s002.docx-0-Target
Caption: high level of selectivity of this compound in a panel of 240 different kinases (**Supplementary Table S2**)

Paper: PMC5216774
